Gene lists read by software from the paper's tables and supplementary files (Rummagene). Names were converted to human gene symbols, whatever the organism studied; row order is not kept.

Genes (6): APC ERBB2 FOS MYC RB1 TP53
Column: main.nxml--Gene_name
Caption: well-known cancer-associated proteins such as apc, erbB-2, c-fos, c-myc, Rb, p53 (Fig. 4 and **Table 6**)  List of some well-known cancer associated proteins found in the cancer-enriched central hub of the 85-threshold positive datasetAPCERBB2FOSMYCRB1TP53

Paper: PMC8349759
